Paper: PMC5482225
Gene lists read by software from the paper's tables and supplementary files (Rummagene). Names were converted to human gene symbols, whatever the organism studied; row order is not kept.

Column: v1.xml-TABLE_1-LPL_regulatory_proteins
Genes (10): GPIHBP1 APOC3 APOE LMF1 ANGPTL3 APOC2 APOC1 ANGPTL8 APOA5 ANGPTL4
